Paper: PMC8252845 (part 15 of 57)
Gene lists read by software from the paper's tables and supplementary files (Rummagene). Names were converted to human gene symbols, whatever the organism studied; row order is not kept.

Column: mmc5.xlsx-TotalGO-Unnamed_70
Caption: Multimedia component 5
Genes (629): TFF1, ULK1, MYCBP, IL12A, PAK2, NOD2, PTPN1, PIK3CA, JAK1, DOCK3, DMD, HBP1, APAF1, TWIST1, CCL7, EIF4E, ITGA11, NANOG, AGO1, NEO1, PRDX3, IL11, TRAF2, CDKN1A, SMARCC1, CD274, BAP1, FZD5, BGLAP, ARIH2, RBBP8, BCL2L10, PPARGC1A, HAS2, MEIS1, EGF, PPP2R2A, REST, ANK2, GAPDH, BMP7, TXNIP, PTPRF, PPARG, EIF3J, COL3A1, STAT3, USF2, FOSL1, NCAM1, PAK1, PHC2, SAMHD1, NRAS, RAP1B, NODAL, SMN1, CCRL2, MBD2, APOE, VAC14, CHUK, DUSP1, E2F1, WNT10A, TET2, WT1, TRIM8, GSK3B, SNX19, METTL3, ZFP36, MSH6, HPGD, TGFB1, CPEB4, EPAS1, NBN, ACSL4, ACTB, TGFB3, BMPR2, VPS4B, IGF1R, YOD1, HMGB1, CYP7A1, FLI1, NAMPT, L1CAM, IDH1, TSG101, BCL10, KLB, SEL1L, SPI1, IGFBP5, S100A8, MTA2, RAC1, CCN2, FAS, HNRNPA1, RHEB, E2F3, RGS2, ABL1, TERF1, HSD17B1, FYRD1, DOCK4, CXCL5, SOX9, HOXC13, ALCAM, MXD1, SMAD1, MFN2, DTL, FBN2, CEBPB, TLR4, JCHAIN, PDGFRB, TNIP2, ITGB8, IRS1, ROCK1, CYP19A1, POU4F2, HOXB5, EED, JMY, FASLG, HIF1A, TNFSF13B, CDK1, PSMD9, CDK19, PRKAR1A, CLOCK, TGFBR2, TIAM1, EZH2, PBX1, PCDH9, SMAD2, CDK4, EIF4G1, HMGA2, CSNK1A1, RNF2, PTEN, RAB15, DICER1, IMPDH1, CDK2, PRMT5, VPS35L, PROP1, PLXNB1, GJA1, FGF2, RAB11FIP1, SOD1, RAB23, BTK, FOS, MYB, ING5, NAIP, LDLR, FRZB, PKD1, ATG16L1, NR4A3, HRAS, OTUB1, ATG7, MTOR, PRKAB1, AURKB, PRKAA1, SIAH1, KRT5, NEDD4L, TFPI, S100A9, GLUL, ANXA1, PIK3CG, MAPK3, ITGA5, SNCA, CDC42, MAPK8, NPAS3, TNFSF12, FOXA1, ECHS1, FGF8, YY1, RASGRP1, SCARB1, CCNA2, CREB1, ANGPTL4, HDAC4, UBE2I, MSH3, CTNND1, SDC4, SMAD4, AGO4, IRF4, PHLPP1, KIDINS220, RB1, OTUD7B, PATZ1, CCNT1, HNRNPU, GLI3, IRF1, LRIF1, MEF2A, VMP1, KCNN4, ARPC5, YWHAZ, CBX4, PODXL, HSPA1B, MDM2, KDM2B, RBL2, MAP2K7, NOTCH1, ANK3, VIM, MMP9, LAMP1, SFRP1, CPEB3, CAMK2D, GCM1, PRKCH, ITGA6, EPHA2, DOCK1, HTR2C, FADD, PPP1CC, FOXC1, MAP3K14, ATM, IRS2, EIF2S1, LAMC1, KCNH2, RBFOX2, XRCC2, TNFAIP3, PLK1, CAV1, FOXO1, TRIM71, CDH1, DDIT4, RAD21, MITF, BMPR1A, SNAI1, TNFRSF12A, PGR, MTPN, SMAD7, DNM1L, CTCF, PTK2B, MAPK14, BAX, DNMT3B, G6PC1, PCNA, FMR1, SOCS3, BTG1, HOXA7, CLU, GRB2, EDN1, CCNA1, HDAC8, MAP3K5, ITGB3, ERBB4, RHOB, GREM1, ACKR3, SIRT6, SOCS1, PDGFB, SIRT2, ACTR2, HDAC2, PKNOX1, COMMD1, JAZF1, ATXN1, MTSS1, CCN1, JADE1, KIT, SLC2A4, JARID2, RDH10, PTP4A3, RAD51, ADCY9, APOB, PAM, IL10, MYLK, GATA3, BCL2L11, SYK, SEC24D, ADAM12, PRKCD, JUNB, PTTG1, CCR6, NPC1, DNMT1, ADCY6, PTCH1, TLR7, RAB1A, STC2, ENG, PRKACB, SOX4, RICTOR, PLAT, G3BP2, POSTN, LEF1, GLI1, IL6, NKD1, CHRM1, IRF7, PPP2R5E, TP53, ACLY, UCP2, DKK1, PPIF, TRAF4, TERT, TAP1, SREBF1, ANXA2, TIMP2, FGG, MCM2, UBE2A, IRAK1, ECM1, TNFSF10, CTNNB1, PIK3CD, ICOSLG, FZD7, MCC, KIF23, CAMK2G, NTRK2, CD24, CSF1R, MAPK7, RAPGEF2, MAP4K4, MAP2K1, NCKAP1, TAF5L, AMOT, RET, LIF, VHL, BTRC, WNT1, FGFR1, PTGS2, FGFR2, PRKCB, IL18, CYP2U1, BRCA1, CNR1, CCNB1, PIK3CB, CDK6, IGFBP3, PSAP, MAP4K3, HIPK3, MAP3K12, EGLN1, FLOT1, CCNE2, CCNF, EGR2, DVL1, CDH2, NEDD9, KIF26B, CDC27, DDR1, MAGI2, ABL2, AMFR, ATF3, JUN, TNK2, AXIN2, KDR, P2RX5, GSTP1, YES1, ILF2, HDAC6, ITCH, RCOR1, SPRY4, TFRC, HOXB7, DNAJC27, BCL2L1, CPEB2, FBXO11, ANAPC1, POU5F1, SLITRK1, ACVR1, TSHZ3, SFRP2, SULT2A1, CACNB3, SFPQ, ICAM1, RAB5B, HMGB2, ANO1, CXCL12, STOML2, AXL, HOXA9, SH3PXD2A, KLF13, SKI, ARHGEF2, DOCK5, JAK3, TBK1, NMI, BCL2L2, CDC25A, ZEB1, TP63, ADAR, WNT7A, PRKDC, GATA6, MTHFR, PEA15, SLC6A4, BCL2, MFAP4, NOS3, PTPN2, INHBB, HECW2, ARID1A, RAB14, MLH1, CASP3, PCK1, SMAD3, ARPC3, ARL6IP5, MYC, ZAP70, INPP5D, DUSP2, HOXB8, RXRA, ARNT, FOXG1, AGTR1, GNAI3, TGFBR1, PIAS1, RAB1B, TRAF6, MTDH, CCND2, HNRNPD, PDGFC, SRF, HSPA4, CCL5, ESR1, PAK4, MAP3K7, MET, TGFB2, HSPA8, GMNN, PTK2, FOXP3, SHC1, CPD, CDKN2A, NET1, ACVR1B, TLR2, TNFSF13, VAMP2, TLR3, LIN28B, VEGFA, HNF4A, ANG, CAPRIN1, PADI2, DHFR, SLC11A2, COL4A1, BMPR1B, CUL5, FKBP1B, DLL1, ETS1, CDKN1C, TAB2, ERBB3, VLDLR, SRC, IARS1, PLXNC1, EHD2, PIK3R1, CCNT2, TGFA, THBS1, MAP3K1, CADM1, NOTCH3, ACTG1, NCSTN, MPL, TF, DLL4, BNIP3, AKT1, RASSF2, EGFR, EGLN3, MEF2D, TACC1, ACVR1C, APOC3, RERE, TNFRSF10B, JAK2, VEZT, NASP, IKBKE, BCL6, MMP16, CXCR4, RHOA, KLF2, CTNNBIP1, CD44, ERBB2, CDKN2C, CCL2, PLAUR, SLIT3, SLC16A1, ABCG2, RTN4, MMP1, RPS6KB1, RAF1, PDGFA, CARD10, SOD3, TBC1D14, TBPL1, DUSP10, RUNX3, CHD4, ILK, SPHK1, SRSF1, STMN1, VEGFC, FOXF2, SIRPA, OSBPL6, TUSC2, TBXT, MEN1, TP73, POR, WWP1, FCGR2B, DNMT3A, KIF1B, KDM3A, EP300, TFAP2A, IFNG, SMO, SOD2

Column: mmc5.xlsx-TotalGO-Unnamed_71
Caption: Multimedia component 5
Genes (638): BMPR2, COPS5, RAB5B, IMPDH2, PSMD9, SRGAP2, SRSF1, PKD1, MCL1, GRM4, KRT5, RFX6, MXD1, BMPR1B, CRKL, CREB1, HPSE, MEF2C, CRTC1, SPHK1, ATM, DPYD, DNMT1, PTPN2, SGPL1, TNFRSF11A, HBP1, BCL11A, TWIST1, KDM5B, OXTR, TMEM64, HDAC6, FGF7, MUC1, FMR1, IL6, USP13, BTG1, RHEB, APOB, DHX40, PSME3, CCL5, TOPORS, SLC6A4, TGFB3, ACVR1, PIK3R1, REST, CASP8, ZAP70, SIRPA, PBRM1, CCL7, RELA, PAX8, RAB12, ZNRF3, MMP1, LZTS1, VHL, FASLG, FLOT2, MTOR, SFRP2, SNAP25, HECW2, HDAC4, CLOCK, SIRT2, MAPK8, CERS2, HUWE1, STAT1, BCL9, FOXP3, ACTG1, SNCA, TLR4, TRAPPC2, SLC6A3, DKK1, KDM6B, SLC2A1, ITGB3, UBQLN1, HAS2, ATXN1, IGFBP2, CARD11, JAG1, XRCC5, HPGD, SERPINB5, INPP5J, PLAUR, CYBB, BSG, EFNA3, TLR2, MAP3K10, MAP3K12, IFNAR1, PRKCZ, IGF2BP3, METTL3, PTEN, TICAM1, TNFRSF10B, HK2, APC, MEIS1, SLC1A1, MITF, HMGA2, HMGB2, BCL6, NOTCH3, S100A9, MAP3K14, GREM1, BRCA2, STK11, VAMP2, PDGFRB, SNAI1, RAB27A, BMP7, DAPK3, PRKAA1, EZH2, FOS, ACTR2, ITGA5, DAPK2, CXCL2, SDC4, GATA3, CBL, SMAD2, GAPDH, SIX2, BCL2L1, WNK1, MCC, NOS3, ALOX5, RASAL2, MTDH, SLC16A1, ITGB1, CD274, CXCL12, PRDX6, BCL2L10, ACVR1B, RAB5A, TLR3, STAT5A, RAC1, TEX261, LEF1, ANK3, H2AX, MAP3K8, CPEB1, BTK, CDC42, BIRC5, IL17A, ATG4B, RET, IL33R, NAV3, LOXL2, DYRK1A, NEO1, ADAM9, TCF3, CAPRIN1, AR, PLK1, VIM, VEGFA, VDAC1, TIA1, PIK3R2, GNAI3, UPF2, FBN1, HNRNPD, LIN7C, NBN, ROCK1, BECN1, HRAS, ITGA6, MMP14, CLDN1, UCP2, UBE2I, SPAG9, PAK4, LDLR, GRB2, FGF8, ILK, FRZB, POR, BRCA1, NODAL, FHIT, CCN2, EEF2K, TFAP2A, P2RX5, TSG101, IL10RA, CA2, STIM1, PRKACB, ITGA11, PLXNC1, MAP2K3, CXCL8, PRKAB1, NEFL, SLC31A1, EGFR, CCR1, XIAP, AKT3, JUN, TRIM24, CCR6, ECM1, CTNNBIP1, HNF4A, CDK16, SOX9, CARM1, FBN2, VAC14, GSR, CDX2, WNT4, PRKG1, NCOA3, TERF1, RORA, LHCGR, GSTP1, RAD50, FMOD, TNFAIP1, PDCD10, CCNA2, QKI, SPRY2, ILF2, ENG, IDH1, GNG13, TBK1, IRS2, ROBO1, CEBPB, NTRK3, CDK2, DEFB1, SOD1, FOXA1, MYCN, PER1, BCL10, NOTCH2, GOLT1A, HES1, NOTCH1, MDM2, DOCK3, BAX, MDM4, MTA1, PMEPA1, TCF7, JUNB, GPD1L, ABL2, ETS1, ELMO2, RB1, CCNG2, MEF2D, NRAS, GRSF1, ID1, SMAD5, FGFR1, CRIM1, PTPN1, CXCL5, EGF, PIK3CG, DUSP1, IGF1R, SRF, TP63, HMGA1, PIEZO1, ATF4, CLU, RORC, GMNN, TP53, RAB15, PAM, HIF1AN, PTK2B, KLF2, MCAM, SMAD7, ACKR3, TNK2, WWC1, SOX4, HOXC13, APOE, ACSL1, CXCR2, RAB23, SMAD4, HOXA5, EHD2, TIAM1, NCOR2, BACE1, NRP2, RDX, RAB10, DERL1, CCND1, IRF1, G6PC1, MAOA, GABARAPL1, TBPL1, SMARCC1, COL1A2, JAK3, FEN1, PIM1, CARD10, GPC3, CASP3, MBD2, PLXNB1, TFRC, CCRL2, MAP4K4, TBXT, PAK2, PTGER4, CBX4, PDGFB, NR1H3, ABL1, CYP7B1, PGR, GALNT7, MCM2, TNF, HOXA10, RAB11FIP2, ADCY6, PSAP, RUNX2, YY1, ARL2, PRDX1, PIM3, NF1, SOCS3, PPARGC1A, CIT, TGFBR1, RAPGEF2, POSTN, CNR1, TF, FOXC1, DEDD, CYLD, PATZ1, S100A8, IMPDH1, ARID2, SELE, EYA1, MYLIP, MAPK3, TPM1, IL12A, EIF4G1, FBXO8, CAPNS1, PTPRO, ABCC2, ADAMTS9, DLL1, GLI3, IQGAP1, PITX1, PIK3CA, VEGFC, TRAF6, AGO4, RAD23B, LAMC1, EPHA2, POU5F1, ALDH5A1, INSIG1, LGR4, CCNE2, PKN2, ZFP36, S100B, TOMM20, BACH1, TAF10, BNIP3, NOD2, TSHZ3, FASTK, PLAT, HMGB1, INPP5F, STK4, YAP1, PIK3CD, EDN1, COXFA4, RHOB, CCNT1, ZEB1, UBE2C, CAV1, DLL4, PAX6, DYRK2, NCAPG, TAF5L, PRKCH, SERPINH1, ANXA2, SNAI2, SULT2A1, CUL2, NR1H4, KDR, TGFBI, DNMT3B, CDKN1B, EGLN3, TRAK1, AXIN2, WNT1, MAP2K1, BCAR1, TAB3, RAF1, VAV3, CDK2AP1, CTCF, SOX2, ABCG2, GDNF, PIAS1, NANOG, CDKN1A, DEK, LPL, COL3A1, PHLPP1, SRC, EP300, DUSP10, SYK, PROX1, ARL6IP5, DVL1, NKX3-1, ARID1A, DNM1L, MECOM, IGF2, MAPK14, PDGFA, NDST1, RAP2A, TNFAIP3, TREM2, PTGS2, CYP19A1, RASSF1, ERBB2, KDM2B, PROS1, UBR5, RGS2, FOXO3, LRP6, IGF1, SIVA1, PTPN11, SMC1A, BNIP2, CPEB4, FBXW7, ACSL4, PHC2, PLAG1, CTNNB1, TRIM68, CCNB1, HOXB7, TFPI2, TIMP2, PPIC, HOXB5, PIK3C2A, CHUK, LDHA, ARPC3, PRKCB, FADD, ULK1, HNRNPU, TAF9B, RPS6KB1, TICAM2, FGFR2, MRPS27, PTTG1, ANK2, TNIP2, ONECUT2, RAP1B, ACTB, ANGPTL4, IRS1, BNIP3L, NMI, CDKN2A, APP, MSH2, NFKB1, IL12RB2, HSPA1B, PRKD1, KPNA4, EXOSC2, FGFR3, ACVR1C, IL4, AKT2, CACNB3, MAP3K7, AHR, HDAC2, AXL, STMN1, ERBB3, EIF2S1, KAT2B, MYBL1, IKBKE, BID, FGF2, NR2E1, NTRK2, ELF4, NCOR1, NR5A2, STOML2, HLA-G, DNMT3A, MMP3, IFNB1, CUL5, PIAS3, MAP3K5, FOXF2, AKT1, STAT3, PKNOX1, POMC, ARF4, ARID3A, INHBB, NCSTN, PPIB, CCL2, SPRED2, PIK3CB, SLITRK1, CKAP5, CALCR, COPS6, COL5A1, ZIC3, TET2, MRGPRF, RCOR1, BASP1, ADCY9, EGR2, AGTR1, HIF1A, PDGFRA, PPARG, BMP2, TNFSF10, PDE4B, DOCK7, CD24, JAK2, TGFB2, E2F3, FOSL1, GNA13, ERBIN, BMPR1A, CDH2, BMAL1, PTCH1

Column: mmc5.xlsx-TotalGO-Unnamed_72
Caption: Multimedia component 5
Genes (614): SRGAP2, RRAS, ACTG1, SMAD2, FKBP1B, BRD7, DNMT3A, FBXW7, KRAS, TP53, BMP7, POU5F1, MAP2K1, LLGL1, NDST1, TCL1A, NET1, TGFA, EED, REV1, SET, ADAM12, FOXO1, MITF, SNAP25, SPAG9, PTX3, SOX4, PRKAA1, HOXC13, SRC, NR3C1, UHRF1, SMC1A, HSPB2, IL4, ESR2, MYD88, TACC1, IL6R, CKB, YWHAZ, MYADM, ACTR2, DAPK1, NASP, ZEB1, VEGFA, PIAS3, SOX9, FOSL1, NF1, LRP1, MCM2, CCND2, PDGFRA, PKD1, NTRK2, PAK1, PLAG1, TET1, FOXM1, GPS1, DICER1, IRS2, INPP5J, EGLN1, FOXP3, JCHAIN, SKP2, HOXB7, RET, MAPK14, FASN, TACSTD2, MARCKS, SPI1, SPRED2, ARL2, SLC2A1, INPP4B, CYP7A1, CCL5, BGLAP, MCC, GFRA3, REST, TERF1, ABCB1, STMN1, ZFYVE9, CPEB2, ABL2, ERBB2, IRAK1, SMAD7, RAPGEF2, ITGB1, ACVR1B, TICAM2, BCL10, GSR, AURKB, NOTCH1, H2AX, MAP3K8, ROBO1, FZD3, BCL6, CPT1A, CARM1, ILK, PCNA, ARF4, TAF5L, SMAD5, CDK2, TSG101, PSMD9, SMARCC1, SYK, WNT4, LAMP1, NCAPG, PTEN, RHO, TBXA2R, FZD5, SDCBP, AKT2, LZTS1, CLOCK, TBXT, CYP19A1, CCNA2, BCL2, PTK2B, PAK2, DNAJC27, CCL1, TLR2, SEL1L, IL1B, ITGA5, MSH2, MYC, SERPINH1, ACTB, HOXA1, BAX, SECISBP2, TNKS2, GPNMB, CDH1, RORA, BUB1, CAPRIN1, KLF4, SOD3, RAB15, USF2, VMP1, PLK1, BCL2L1, YAP1, TRIM32, ARHGEF2, NTF3, SAPCD2, MMP9, SOD1, CXCL5, PTPN11, INTS6, CDK4, TGFB3, HK2, SOX6, GSTP1, RAB1B, MAP4K4, TNFRSF10B, CDC27, TP73, HMGA2, DLC1, NR1H4, HOXA7, ZFP42, E2F1, CARD11, TGFB2, UBQLN1, GAS1, BNIP2, FGFR3, ICAM1, JUN, CDKN2B, MAPK7, TNK2, RAB23, DYRK1A, GNAI3, MEIS1, NKX3-1, ROS1, PTPN2, UCP2, TRIM24, IQGAP1, IKBKB, SDC1, BIRC5, STX1A, SERPINI1, NOD2, NR4A2, ARIH2, GPD1, SOX7, ZEB2, RASGRP1, CBR4, JAG1, STIM1, AXIN2, BMP1, CDK1, SIX2, TP63, SKI, CDC42, ILF3, HPSE, FGG, YWHAG, FURIN, SLC26A3, EEF2K, CDK6, MYLK, GRB2, IL12RB2, CCNT2, ZIC3, NAV3, EIF4A1, SRF, CLU, DRD1, SOCS2, CXCL12, FGF7, CD40, MTOR, DUSP1, RYR3, TRAF7, MEF2D, NCSTN, ARFIP1, SAMHD1, SNAI1, KSR1, RAB11FIP2, CAMK2G, LDHB, SNX6, DOCK1, TCF3, PATZ1, STAT3, NAMPT, DVL1, TRAPPC2, AR, DOCK7, CUL5, SIAH1, FGFR2, FASLG, GLI1, ARPC5, FADD, SREBF1, MSH6, TPM1, ATF4, PRKD1, PBX2, MEF2C, GATA6, LEF1, TNFSF10, DYRK2, VIM, MRE11, TRADD, ANXA2, KDM6B, PPP1CC, NOTCH2, SRSF1, MEF2A, CCN1, COTL1, LATS2, TBK1, TRPS1, APOB, IRS1, S100A9, ZNRF3, PDGFA, KIF1B, HNF4A, PRKDC, EGFR, BTG2, HNRNPU, KIDINS220, BMP6, IFNG, FZD6, ATXN1, POSTN, HMGB2, CASP8, ABCC2, HLA-G, RB1, RAP1B, P4HB, KDM5B, TNFSF13B, STC2, EGR2, GPM6B, NR4A3, STK4, DAPK3, PRDX1, PRKAB1, MFN2, RAD23B, CCNE1, PRKACB, PKNOX1, HSF2, BECN1, APOE, COL1A1, TAF10, TRAF3, RAB5A, HSPA8, RBBP4, CBX4, ATR, LDOC1, PXDN, PIK3R1, ALK, PITX1, KCMF1, IGFBP2, GNAI1, PTGS2, ELN, NOX4, MAFB, TRAF4, CYBB, PDGFB, RARB, RIN2, BMPR2, HNRNPA1, PICALM, RPS6KB1, MSH3, DDIT4, RAN, PCBP2, WNT1, HOMEZ, SIRT2, THBS1, CXCR4, LIF, RHOA, IKBKE, NKD1, TRAF2, NR0B1, APOC3, DLL4, CBL, FGFR1, SMARCD1, CAV1, MECP2, WNK1, RNF2, CTCF, APAF1, TBPL1, MEN1, PRKCE, NANOG, SETDB1, GATA3, PRDM1, ACLY, TGFB1, HPGD, MEOX2, LPL, CCND3, DEDD, HNRNPD, EPHA2, SNAI2, CACNB3, FMR1, STAT5B, JAK3, HDAC6, ACKR3, MAPK8, KDM2A, NCOR1, ATG9A, TNF, FBXO11, PEA15, NODAL, DUSP2, RERE, SGPL1, OXTR, DPYSL2, S1PR1, ATM, BRCA2, IDH1, LGR4, AGO1, CCNB1, ATG5, CRKL, ERBIN, YBX1, PTTG1, HIPK1, ANK2, SOD2, NARS1, MRPL18, S100A8, APP, IGF1, MDM4, DOCK3, TFRC, FGF8, EDN1, RDX, JADE1, MAPK9, RPTOR, NTRK3, METTL3, ACVR1, HIPK3, PRKCZ, PHC2, TERT, ARNT, IL6, ICOSLG, SFRP2, HDAC4, IL13, ANXA1, CCR1, ELMO2, CSF1, FOXQ1, CDKN2A, IRF1, PDIA3, SELE, GNAI2, CDKN1B, PPARG, PTPRO, FLOT2, RAC1, CISH, NFIB, XRCC5, MYL9, CADM1, LGALS9, SOX2, PDGFRB, ATG7, MAP4K3, SOCS6, RXRA, NBN, PROX1, EP300, COL1A2, SPARC, ZFP36, DAB2, IL11, CD24, PRKCB, ID2, GJA1, TIMP3, EXOSC2, PIK3CG, PDLIM7, CCRL2, PIK3C2A, CCL20, TTK, PTK2, HMGB1, SIRPA, FGB, SOCS4, ETS2, FOXO4, SNAI3, ULK1, SHC1, TBC1D14, MET, NEO1, LOX, DNM1L, RHOB, POU4F2, PGR, COL3A1, AKT1, SMAD1, IGF1R, TSHZ3, MAF, SMO, KIT, IGF2, CUL2, DEFB1, ABL1, VPS4B, TAP1, TLR3, CASP8AP2, SPP1, AGTR1, BMP2, MBD2, CYC1, IGFBP5, ABCA1, RAB27A, SLC5A5, MAP3K9, FCGR2B, SETD2, ERBB3, BTK, NOS3, STK40, NAIP, STAT6, CTNNB1, GMNN, FGF2, PPP2R2A, CYP2J2, PIK3CD, GCM1, NRP2, SMAD3, PROP1, SLC1A1, ESR1, EGF, CAMK2D, FOXA1, IRF4, RAP2A, ETS1, PPM1D, PIAS1, GREM1, DGUOK, COL5A1, AHR, RAF1, HOXA5, CRTC1, CDKN1A, RELA, COL4A2

Column: mmc5.xlsx-TotalGO-Unnamed_73
Caption: Multimedia component 5
Genes (613): CNR1, PAX8, NFIB, ATXN1, HMGA2, CYLD, KLF4, WASF3, TBC1D14, APAF1, REST, TCF3, EGLN3, PIK3R2, EDN1, PTPN1, MAP2K7, SOCS3, BTG1, IRS1, TRADD, BMP2, SSX2IP, NDRG2, TNKS2, JUN, WNT1, EPAS1, DHX40, HIPK1, HPSE, IKBKB, DAPK3, RAN, BMI1, PTPRF, PCK1, STAT3, PRKCZ, VIM, SDC4, RET, S1PR1, CREB1, TP53BP2, ANG, JAG1, CCNT1, FBXW7, ARHGDIB, TP63, HK2, TCF7L1, GATA6, CLDN1, ACKR3, DDAH1, MAPK3, IMPDH2, PDCD4, HMGB2, SELE, ARHGEF2, AXIN2, GAS1, NASP, IQGAP1, COL10A1, SNAI2, NR3C1, DAXX, PDGFRA, RAB15, EIF4A1, HIPK3, SNAP25, NPTX1, HERC4, IGF2BP3, NOS3, CDH2, DNMT3A, PKD1, SP1, THBS1, CARM1, CHEK1, FGF2, ALPK2, ATF3, BCL2L10, CDC14A, ALDH5A1, SLC6A3, ZFPM2, TYMS, TXNIP, FADD, PSMD9, RHOB, NLK, PRKDC, FOXE1, SNX19, PTPRO, DEFB4A, BCL10, PIK3CG, SIAH1, TWIST1, C1QTNF9, KDR, BCL2, LGALS9, CXCR6, NOTCH1, NMI, PPARG, DLL4, CASP8, PTGS2, SMAD7, EIF2S1, MAP3K8, DLC1, USP13, CD40, APOA5, MEIS1, BRD7, UBE2N, PRDX3, SH3GL2, CCN2, PKD2, ERBB3, SFRP2, ATR, HOXB8, UBE2C, ARL6IP5, MMP14, BAX, MAP3K7, CXCL5, LAMC1, DDR1, TNFRSF10B, ROS1, RORA, TSHZ3, PIAS1, TGFB1, BID, TNFRSF12A, ATM, HOXA7, CDC25A, IL12RB2, MAP2K3, EGFR, HSPA8, TSPAN1, HRAS, YES1, MTPN, TGM2, TRAF6, TNFSF12, CCL20, CDKN1C, HDAC1, ANLN, CCND3, CD8A, NOTCH3, SPRED1, MAPK14, RHOA, EGR2, PRKAR1A, CD44, PRMT5, AKT2, MMP9, PPM1D, SOCS2, PTPN11, MEN1, ADCY9, FOSL1, LAMP1, PDGFC, FOXF2, TJP1, XIAP, UBE2I, PBX3, STAT5A, FOXA1, PCNA, ING5, FGB, SPRED2, SMC1A, NF1, TNFAIP1, NR1H3, SKP2, CYP7B1, OXTR, ITGA11, PIM3, TLR7, PIK3CD, MFN2, CCR6, GSTP1, BMF, DUSP1, IL4, TTK, GPNMB, IL6R, AIP, TPM1, TACSTD2, HSD17B1, CYP11B2, MYD88, IGF1R, NOD2, NAIP, JAK2, CCN5, CCL5, LHCGR, QKI, RDX, MTUS1, GATA3, HTR2C, TGFBR2, NCKAP1, IGFBP2, TIMP2, MXD1, METTL3, YAP1, MECP2, PICALM, POSTN, ABL1, CDC42, CAMK2D, ANK3, PTGER4, PADI2, RAP1B, SIRT6, FOXP1, SMAD1, GPS1, RBFOX2, MAP3K12, BMP7, DIRAS3, GADD45A, SDCBP, MAPK8, VAMP2, RUNX1, KRAS, HNF4A, CAV1, SYCP1, RASSF2, ATG4D, HPGD, TFEB, RAP2A, SLC11A2, DLL1, CDK4, SLC1A1, XRCC5, TRIM24, MAP3K5, NR5A2, CPT1A, GREM1, CHUK, PTPN9, TGFB2, PBX1, CALCR, CDK2, PA2G4, LTF, RORC, BCL6, LIN28B, MYLIP, NTF3, KSR1, CDK1, MEF2A, ACVR1C, PTK2B, DKK3, TBXA2R, SMAD4, IL12A, MBD2, TP53, EGF, PLAUR, IL13, RB1, GSK3B, ASF1B, MAP2K1, CIT, PDGFRB, TRAF4, SLC1A2, TNK2, ACTG1, ANXA2, ELMO2, SNAI1, TACC3, MAP3K1, TLR2, SPIN1, VAV3, E2F2, RNF123, BMPR1B, TLR4, PAM, ITGA6, PIK3CA, CTNNB1, PRKCE, SOX9, EYA1, SMO, CYP2C8, NFKB1, ACTB, PTCH1, GRB2, FOXO3, MATR3, LIMK1, PTEN, RNASEL, ACVR1, ASZ1, BMAL1, OTUD7B, ROCK1, BECN1, AKT1, IRF9, RECK, PIK3CB, XRCC2, SRF, LAMTOR5, GLI1, PLK1, TIMP3, COL1A1, IFNB1, LEF1, RASGRP1, DAPK2, WDR37, ADAM10, APC, PDGFA, CUL2, STOML2, CEBPB, MALT1, PRKACB, PTK2, MSMO1, PRKCB, ARPC3, HSPG2, NR4A2, TNF, AHR, FOXP3, DOCK1, FASN, MGST2, IGF1, CYBB, AMFR, ATP5F1B, MYO10, PRKCD, EMP3, RAB11FIP1, IRF1, ANK2, MSH3, ACLY, TREM2, PIK3R1, PAK4, RGS2, ELOVL1, EFNA3, CTBP1, FBN2, ARNT, CASR, SIRT2, ITCH, BCL9, S100A8, EP300, FOXG1, TLR3, RAC1, NOTCH2, APOB, PDE4B, DYRK2, ILK, KDM2B, ERBB2, NR2E1, SIX2, SATB1, CBL, ITGB8, TNIP2, ICAM1, PDIA3, PIK3C2B, ATG5, SERPINI1, PAK1, BSG, YY1, MYC, HNRNPD, KPNA4, IGFBP5, TBXT, NDST1, RPTOR, ATG7, USP14, ITGB3, CKB, ZEB1, PPARA, JUNB, PSAP, SREBF1, GAPDH, NARS1, SOX7, MYB, KCMF1, RBL2, PGR, FGFR1, PER1, STAT5B, SOD1, MRE11, NAV3, S100A9, BASP1, SMAD3, KLB, EMSY, CLOCK, STX1A, CACNA1C, HUWE1, HIF1A, LRP6, ACTR2, GMNN, RAB10, SNCA, CACNB3, PIK3C2A, SULT2A1, TGFBR1, IL18, RAD52, FAF1, RUNX2, PON1, FGF7, STK4, BAP1, ECHS1, PRKG1, GPC5, ESR2, CCND1, IDH1, CD274, TNFSF11, POU5F1, HDAC2, ATF4, CDKN1B, DHFR, NR4A3, STAT1, MASTL, ANXA1, CBLB, TRPS1, ERN1, SERPINE1, IGFBP3, ETS1, HOXC13, FOXC1, ITGB1, IL33R, TNFSF10, TSG101, MTOR, RAB1A, SFRP4, GPC3, CA2, CXCR4, ERBB4, PIM1, CDKN2B, PPARGC1A, ITGA5, DVL1, FCGR2B, NEDD4L, GNA13, CPEB2, CCNT2, KLF11, FZD6, GLI3, NLRC5, CASP3, SGPL1, CDH1, WNT3A, PRKD1, APOE, CYP19A1, CDKN2A, LAMC2, CRTC1, BTK, PRKAB1, COL1A2, RAB24, FSCN1, RAF1, CD24, NCAN, RABEP1, PCGF2, ID1, CCNL1, PEBP1, E2F1, MECOM, LRP1, WWC1, NTRK2, RAPGEF2, BCL2L1, IL11, IGF2, SPARC, ESR1, HMGB1, ZNF652, LRRC59, TRAF2, NCOR1, UCP2, MET, VEGFA, DOCK3, IL10, PRDM1, CCR1, WNT4, PATZ1, AGO4, COL4A2, SDC1, CDKN1A, CCL7, MDM2, KLF2, IL1B

Column: mmc5.xlsx-TotalGO-Unnamed_74
Caption: Multimedia component 5
Genes (600): RORA, PRDM1, RAC1, IQGAP1, PRKCB, APC, SDC4, UCP2, TP53, ACTB, MTA2, MAP3K10, TFRC, LOXL4, LLGL1, BBC3, CYLD, MAF, RHOA, IGF1R, ANXA1, BNIP3, KLF4, FGB, ACTR2, GNA13, MDM2, PLXNB1, KRAS, USF2, PXDN, TIMP2, SOX7, NOX4, CCL5, NCOR1, CAB39, MEF2C, ICAM1, EIF3A, NTRK2, RICTOR, MGMT, LRP1, CHEK1, ABL2, SNAI1, MAPK8, DPYD, TET2, NCAM1, BMPR1A, ANG, LEF1, ATG5, CCNE1, EPAS1, USP13, CDK1, GPD1, FZD6, CSNK1A1, INPP5D, FGF11, THRB, TGFB3, RERE, MECOM, RASSF1, PIEZO1, MTTP, TNFAIP1, KDR, FOXA1, RIN2, MLH1, SAMHD1, DDAH1, IDH1, MCM2, S100B, KLF15, VEGFC, CUL5, WT1, MAPK14, PLOD3, VLDLR, COL1A2, RAF1, NEDD4L, PLAUR, APOA5, PKD1, FSCN1, CHUK, LTF, PDGFB, LAMP1, CCNB1, EGFR, TRAPPC2, LIN7C, IL18, CDK4, HNF4A, ADCY9, SNX6, IRF4, ATM, DRD1, TAF5L, HDAC8, AKT1, ACKR3, JCHAIN, IRF7, PRDX3, POU4F2, NARS1, SPI1, KDM2B, PRKG1, CCNA1, DERL1, PCDH9, SDC1, MSH6, TERT, BRCA2, CYP2C19, DNMT3B, SIX2, CDK16, AMOT, SEC24D, E2F2, ECM1, CSF1, NOTCH2, MAP2K3, NCSTN, PDGFA, AMFR, PDCD4, HTR1B, EGLN3, FMR1, CASR, CCL20, RNF43, EN2, CDKN1A, NOTCH1, FZD5, PTEN, RCAN1, NF1, PAM, RHOB, STAT6, FZD3, ADAM10, TLR2, GSK3B, NR2E1, CALCR, SPRED2, SIRT6, EYA1, PPP2R1B, ARID1A, EP300, SMAD5, WWP1, TCL1A, MCM3, DVL1, TICAM1, NBN, TYMS, BMP7, HDAC2, VHL, CDC42, MALT1, FGFRL1, NEFL, EGLN1, PTK2B, NEO1, GNAI2, TWF1, CTCF, RTN4, SDCBP, NFIB, PRKCD, PRKAR1A, DAB2, L1CAM, PAX6, CLTC, DACT3, TP63, PHLPP2, SPARC, MAP3K7, USP14, SIRT7, NRAS, TRAF7, THBS1, TNFAIP3, GCM1, TFPI2, GRIA2, DNMT3A, TSPAN14, NRP2, HSPA8, NR1H4, PIK3C2A, POU5F1, IFNG, APOC3, DAPK2, NLRC5, STC2, FGG, SMAD7, ANGPTL1, RB1, ITPR1, CLU, RAB12, APP, HNRNPA1, IRS2, CDKN2A, JAK1, ARNT, MMP14, PIK3CG, GDNF, LIN28A, DOCK1, RAB5B, NOS3, STAT1, CD44, HOXB5, HTR2C, JAK2, DOCK4, PTPRO, FCGR2B, TBPL1, MYD88, MTDH, RELA, NFATC3, PTTG1, SPHK1, POSTN, ACVR1C, PHLPP1, KCNH1, KCNH2, GPM6B, BCL2L2, ARL6IP5, PKP4, HOXA7, EPHA5, MYO1D, WNT1, OXTR, FOXP3, UBE2I, PROX1, CDKN1B, SH3GL2, MAPK7, SOX9, PDGFRA, TFF1, NCOA3, JAK3, FASN, PTBP3, LDLR, GATA3, PLK1, RORC, TRAF2, FOXC1, NANOG, PIM1, PIK3CD, IRAK1, CARD10, SLC34A2, CYP7B1, PTGS2, LGALS9, PIKFYVE, MAPK3, IGFBP5, FGF7, PIK3CB, MAP3K1, RUNX3, MECP2, CBX4, GDF5, SLC2A4, JAG1, IGFBP2, SERPINE1, GRB2, ARHGEF2, FGA, DMD, IRF1, ACLY, UBE2C, AXL, TGFA, SFRP2, FURIN, MET, MMP9, XRCC2, PPM1D, CRIM1, SLC5A5, MEF2D, EIF2S1, RBBP4, MAP3K8, JUNB, ATG16L1, KDM5B, LIF, LGR4, MYH2, STAT5A, GADD45A, CCND2, DEFB1, CDC7, IL13, MYCN, NR4A2, IRS1, SATB2, SND1, FXN, IL10, PPARG, INHBB, ARPC5, EED, TRAF3, SEL1L, IL12A, KDM3A, NID1, CTHRC1, FADD, EHD2, PROP1, RAB24, MAP3K5, IGF2BP1, TJP1, SULT2A1, ZFP36, ENG, FBXO11, SRF, CDK6, SNAI2, NCOA1, VEGFA, CXCL10, PAK1, RAB14, ARID4B, COTL1, GATA6, HOXA1, RASGRP1, HPGD, NOTCH3, TFAP2A, ABCA1, SRC, RHOC, TMEM64, TGM2, FAS, ACVR1, AKT2, SHC1, VIM, SUFU, JADE1, EPHA2, SOX4, ZNRF3, TLE4, FOXM1, SPP1, ID2, COL3A1, KBTBD2, ZEB2, RARB, TNF, RRAS, DNM1L, SIRPA, CTNND1, JPH2, APAF1, CPEB1, FBXO31, NUMB, GRB10, NR3C1, EIF4A2, TWIST1, PDGFRB, CDK19, DHX40, REST, NR4A3, CYC1, KLK6, PTPN1, SET, FAF1, RHEB, WNT10A, CCNT1, NOD2, NKIRAS2, CD276, OTUD7B, DGUOK, HAS2, SOCS4, SMAD4, TET1, BTG2, KAT2B, BCL6, IGF1, ITGA5, CXCL12, GMNN, CXCL5, DYRK1A, STK11, ERBB3, FGFR2, RBL1, FRZB, ZBTB4, EDN1, SPRED1, SIRT2, PTK2, CD40, TIA1, CAMK2G, DPYSL2, VAV3, AXIN2, HBP1, MEN1, GLI3, PPM1K, TNFRSF10B, IFIT2, PRDX6, DOCK7, TPM1, AKT3, CYBB, FKBP1B, CARD11, HIF1A, TSG101, BDNF, PIK3R1, STK4, RPTOR, SPRY4, TP53INP1, GNAI1, BMPR2, CPEB3, SOCS1, CACNB2, ANAPC16, SMAD2, ATP4A, IFNB1, JARID2, PITX1, HUWE1, SPAG9, S100A8, AHR, PAX8, MRE11, JUND, MTOR, EGR2, PGR, RYR3, BCL2, TRIM68, SYT1, PBRM1, HDAC4, RAP1B, TLR3, RCOR1, JUN, TAB3, PRKCE, PRKAA1, SERPINB9, DUSP10, IGF2, TNFSF11, PPARGC1A, TERF1, EZH2, ABL1, FOS, TRAF4, RGS2, HMGA1, FEN1, ATP5F1B, KCMF1, CDK8, FOXO1, STAT5B, CTNNB1, SIAH1, PDCD10, EFNA3, COL4A1, HNRNPU, ELF4, SOCS2, APOE, ROCK1, REL, SMURF1, GSTP1, MAP2K1, CDH2, SMAD3, SPRY1, ATG7, CNR1, CCR1, SREBF1, BCAR1, KLF2, TGFB2, MXD1, CDK2, HLA-G, CCN2, CPEB4, TGFBR2, MAP4K4, RDH10, TBXA2R, LRP6, YAP1, YWHAG, NTRK3, ERBB2, BCL10, SNAP25, NPC1, LRRC59, FASTK, TNFRSF12A, PRKD1, E2F1

Column: mmc5.xlsx-TotalGO-Unnamed_75
Caption: Multimedia component 5
Genes (625): RB1, STAT5B, CDK2, FZD6, SNX6, NOS3, BNIP3, EGLN1, FGFR2, ACTB, CXCL5, CBL, SOX7, TNFAIP1, RHEB, BACE1, ARL6IP5, SLCO1B1, DVL1, CCNB1, STAT3, PTK2B, LEF1, TNFRSF11A, HOMEZ, ACTR2, ECHS1, DLL1, HRAS, TP63, NCOA1, TAF10, MYC, MYADM, SDC4, BMPR2, HTR1B, RCAN1, SEL1L, PDLIM5, RAB15, TUSC2, SATB1, SLC6A3, PROS1, CDH2, CUL2, GPD1, TFRC, CTNNBIP1, NR1H3, BMP7, EPHA5, LRP1, CRIM1, CTBP1, PTPRF, BNIP2, SNAI1, KDM4A, NR1H4, SYNCRIP, ROCK1, PGR, CDK6, EDN1, CIT, EYA1, IGF1, ERBB2, YY1, AKT1, CDC25A, TRAF3, PON1, STK4, SDCBP, FGF8, CEBPB, BCL2L10, HMGA1, SPHK1, MEOX2, FRZB, RNASEL, METTL3, PER1, ATF3, RORA, ARHGAP12, SOX4, TAB2, SOD2, AKT2, GPNMB, DKK1, CD40, MMP14, EP300, IGF2BP1, PSAP, JAK2, VEGFC, ADAMTS9, SNCA, COMMD1, CAV1, HNRNPA1, RNF2, VMP1, APC, HOXA10, HIPK1, PIM1, HIF1A, LGR4, SHC1, SIRT2, SP1, PIK3C2A, IFNB1, HOXA5, RELA, CTNNB1, RERE, APOE, SOX2, BRCA2, MITF, RHO, RAP1B, IL6, PTGER4, NAMPT, SNAI2, YWHAG, LDLR, SPAG9, CYBB, FASTK, HMGB2, ZFPM2, GAPDH, SERPINB9, ARID1A, PRDX3, RAPGEF2, NEDD9, TNFRSF10B, NARS1, REST, RPS6KA4, PRDX6, PTPN1, TNFRSF12A, LLGL1, IDH1, MDM4, ETV1, RET, RUNX2, MYH2, JUNB, NKX3-1, CA2, LOXL2, JUND, SEMA4D, TICAM2, GSTP1, IRS1, RASA1, ATG4C, FGG, PTPN2, TRIM24, S100B, STC2, SPP1, NCAN, IRAK1, DAPK3, CRTC1, ASF1B, LAMC1, BTK, NOX4, EGR2, CCN2, TGFBR1, CARD10, SKI, ITCH, UBE2I, ETS1, CDC14A, QKI, DLC1, STK11, IGF2BP3, WNT1, RHOA, HECW2, CXCR4, PLOD3, SOD1, HSPG2, TLR3, NF1, ITGB1, BMPR1A, PPARA, HECTD2, YWHAZ, HUWE1, HOXA7, ABL1, CASP8, DOCK7, EGF, SMARCD1, NLK, CACNA1C, CCNT1, IL33R, MAGEA3, TSPAN14, UBE2N, MMP9, MTDH, BCL2L1, DOCK1, MLEC, PLK1, NOD2, GRB2, IRF7, MYBL1, PBX1, FOS, CCR6, PRKD1, RNF43, KAT2B, APAF1, SIRPA, CSNK1A1, DHX40, GATA6, PRMT5, BCL2L11, PDCD4, TAF5L, HPSE, TWIST1, CCNA2, SRC, TGM2, MTOR, ARPC5, E2F1, GJA1, RASSF5, THBS1, CDKN2B, CBR4, TGFB2, DRD1, GLI3, TAP1, AR, MTPN, BDNF, RUNX1, SH3GL2, TAF9B, NRP2, CCDC88A, ATXN1, SLC6A4, PRKAB1, PPP2R5E, SPRED1, TNF, CLTC, TLR4, IRF4, CEMIP, NFKB1, HOXB7, BID, CCNF, NMI, JUN, MAP3K5, BMPR1B, SCARB1, JADE1, IQGAP1, IL18, MCC, SLITRK1, GDF5, VAMP2, TP53INP1, SRSF1, EPHA2, TGFBR2, ABCB9, KDM6B, XRCC5, FOXO4, IL10, RORC, HOXB8, PTGS2, BTG2, GMNN, STAT5A, PKN2, ARIH2, WNT3A, SLC2A1, MDM2, ACLY, STAT1, TLR2, LEFTY1, ARHGEF2, KDM5B, IL1B, MAP2K7, NASP, TBXT, MSH6, ICAM1, CYLD, PIK3R2, RAF1, TCF3, EEF2K, PRKCE, DOCK4, ANGPTL4, MAP3K7, RFX6, SYT1, N4BP1, ATG7, SATB2, PRKCZ, HAS2, RAB24, NRAS, PLAG1, PLXNB1, CDH5, IGFBP5, WT1, PHLPP1, FOXC1, TNFSF12, TMED7, PRKCB, ELF5, TIAM1, CAPNS1, GNAI2, RRAS2, PDGFB, OXTR, PIK3CA, CARD11, HNRNPD, RAC1, KLF2, MYLIP, LTF, SMAD4, ADAM10, HES1, CYP11B2, CXCL12, ESRRA, JAG1, USP14, CSF1R, PIKFYVE, ING4, L1CAM, MEF2A, CKB, BMP1, S1PR1, EIF4G1, TICAM1, DERL1, ANAPC16, DNMT3A, FGA, JAK3, MYCN, HELLS, PIAS1, CDC7, MCL1, ALK, ILF2, MAP2K1, SIVA1, TCF7L1, SLC31A1, MBD2, FBXO31, POU4F2, RPL11, MEN1, FMR1, INHBB, SLC7A5, LIF, CCR1, PPP1R10, MAP3K10, IRS2, SRF, SOCS1, TFAP2A, NR5A2, ITGB3, EED, SLC5A5, FANCA, SSRP1, PRKCD, OSBPL6, MMP1, EZH2, CDC42, BAP1, NEFL, NOTCH1, ABCC2, FOXM1, PAK1, ABCA1, CHEK1, ATG12, IL4, UCP2, CCNE1, BRD7, HOXC13, POSTN, MALT1, FASLG, MICA, NPC1, NKIRAS2, EGFR, MAPK7, NLRC5, CDK4, TNFSF11, VLDLR, RAB11FIP1, MYO1D, EIF2S3, SREBF1, PAK2, AIP, PKD2, RHOC, PICALM, COL3A1, MXD1, CXCL10, IL17A, HDAC1, NR4A3, GPD1L, KRT5, VEGFA, ANXA1, NTRK2, PKNOX1, NOTCH3, PTPN11, MEF2D, SUFU, FURIN, IGF1R, TSHZ3, AGO1, DDR1, ADRB1, THRB, PRDX1, RHOB, DNMT3B, ITGA5, E2F3, MAP4K4, EHD2, RAB5A, UBR5, PPIF, TIMP2, STAT6, ARID3A, GSK3B, MAPK9, DNMT1, HNF4A, SMO, SMAD2, CNR1, KLF4, IKBKB, FASN, SMAD5, ATM, FLOT2, MLH1, HDAC9, IFNG, FGB, TP73, BAX, SOCS6, CBX4, RYR3, PTP4A3, SRGAP2, BCL2, ZAP70, REL, IGF2, ANK3, RAD23B, ACVR1, MET, SPRY1, ENG, PRKDC, FOXP1, SOX9, SIX2, BGLAP, BCL9, SNAP25, BECN1, CASP3, HDAC4, SMAD3, CDKN1A, MYLK, CLDN1, CADM1, S100A9, TACC3, TRAF2, TPM1, KDR, TRIM68, AXIN2, TP53, KLK6, BSG, GLUL, WNT7A, ZBTB4, LRP6, ARL2, BMAL1, NCKAP1, CCNT2, CCL5, UBQLN1, PRKACB, RAB5B, BCAR1, TSG101, SSX2IP, CDKN2C, SFPQ, SDCBP2, KCNN4, TEX261, PPARGC1A, ACVR1C, CCND1, AIFM3, GLI1, CLOCK, KMT5A, CHUK, PRKCH, JMY, TGFA, NTRK3, MRE11, MAPK3, VHL, AXL, PROP1, CREG1, ALCAM, MCAM, RAP2A, CD44, MAGI2, PAX6, RAB11FIP2, SFRP2, SMARCC1, EGLN3, SYK, CD274, TAB3, PIK3CG, FOXF2, KRAS, FGF7, PKD1
